Paper: PMC10265806
Gene lists read by software from the paper's tables and supplementary files (Rummagene). Names were converted to human gene symbols, whatever the organism studied; row order is not kept.

Column: 12974_2023_2821_MOESM1_ESM.docx-0-Target_gene
Caption: MD, USA according to the manufacturer's instructions. The purity was tested using a NanoDrop ND-**1**  Additional file 1: Table S1. List of TaqMan Gene Expression Assays used for cDNA amplification by qPCR. Table S2. List of antibodies used for flow cytometry. Table S3. List of TLR agonists and antagonists used
Genes (9): CD14, CD36, IL10, IL6, MSR1, NFKB1, TLR2, TLR4, TLR9
